Paper: PMC3800217
Gene lists read by software from the paper's tables and supplementary files (Rummagene). Names were converted to human gene symbols, whatever the organism studied; row order is not kept.

Column: v1.xml-Table_6-Genes_Associated_with_Metacore_Immune_Response_Pathways
Genes (72): CACNA1D, IRS1, STXBP1, ELN, KCNMA1, HLA-DQB1, OSMR, IL4R, MSN, COL4A1, IL13RA1, CALD1, ROCK2, AKT3, TRAF3, PPARD, STAT3, JAG1, SOS1, NCK2, TGFBR3, FN1, SMAD3, MMP14, THBS1, EPHA2, BCL2, ITGA5, SOCS5, HLA-DPA1, REL, VCL, CDH5, TGFB2, RBP4, CACNA1C, COL3A1, MCL1, ITGA2, ITGA3, TNFRSF1B, ITGB3, ARHGAP35, VCAN, COL4A2, SRF, CCND2, ACTN1, COL1A2, TUBB6, NID1, FBLN2, PARVA, ITGA8, MYH9, ELAVL1, LAMA4, LAMA5, FOXO1, JAK1, BMP4, EDNRA, MET, EFNB2, SPTBN1, HLA-DMB, PLA2G4C, CCND1, ACTR2, LAMC1, SERPINE1, ITGA7
